Source: Rummagene, which extracts columns of genes from supplementary tables. Genes are given as human symbols even where the study used another organism, and not in the table's order.

Genes (9): H1-0 H1-10 H1-2 H1-4 H2AB1 H2AX H3-4 H3-5 H3Y1
Column: v1.xml-Table_1-Variant_Name

Paper: PMC9248346
